Paper: PMC10904829
Gene lists read by software from the paper's tables and supplementary files (Rummagene). Names were converted to human gene symbols, whatever the organism studied; row order is not kept.

Column: 41398_2024_Article_2834.nxml-Table_1-Gene
Genes (19): ADGRD1, ALKBH8, CHSY1, ERCC6, FAM47E, GPR15LG, IFIH1, KCND2, KIF24, LATS2, NTRK3, OCA2, OR11G2, RSAD1, SCN1A, ST6GALNAC1, TET1, TMEM41A, UBXN6

Column: 41398_2024_2834_MOESM1_ESM.docx-1-Gene
Genes (18): ADGRD1, ALKBH8, CHSY1, ERCC6, FAM47E, GPR15LG, IFIH1, KCND2, KIF24, LATS2, NTRK3, OR11G2, RSAD1, SCN1A, ST6GALNAC1, TET1, TMEM41A, UBXN6

Column: 41398_2024_2834_MOESM1_ESM.docx-2-Gene
Genes (21): ACYP2, ANO1, AP3S2, ARMC9, BOLL, BTBD10, CHEK1, EXO5, FBXO34, GALNT3, GDAP1L1, HCAR3, HLA-G, MTMR10, NFE2L2, NKX3-1, PAPOLA, RUFY3, SLC25A2, TRPV3, TTC7A

Column: 41398_2024_2834_MOESM1_ESM.docx-3-Gene
Genes (8): ANO1, CHEK1, EXO5, FBXO34, GALNT3, HCAR3, NKX3-1, TTC7A
